Gene lists read by software from the paper's tables and supplementary files (Rummagene). Names were converted to human gene symbols, whatever the organism studied; row order is not kept.

Genes (7): FURIN, ARHGEF4, COL6A1, NTRK2, DUSP7, GRIN2D, CDKN1B
Column: fendo-13-999211.nxml--Pathway
Caption: interaction pathway, 2 proteins (DDC and GRIN2D) are involved in amphetamine addiction pathway ( **Table 1**)  Pathway and potential miRNA target of 10 significantly differentially expressed proteinsneurotrophin TRK receptor signaling pathwayCDKN1BARHGEF4DUSP7FURINNTRK2amphetamine addictionGRIN2DECM-receptor interactionCOL6A1

Paper: PMC9530452
